Paper: PMC8594918 (part 2 of 2)
Gene lists read by software from the paper's tables and supplementary files (Rummagene). Names were converted to human gene symbols, whatever the organism studied; row order is not kept.

Column: elife-67396-supp1.xlsx-1f-Supplementary_File_1f_List_of_the_DE_genes_per_cluster_in_Figure_2
Genes (2170): PYM1 IRF2BP2 MRPL51 SIGIRR SHKBP1 CHMP4B ALDH9A1 CD68 TUBA4A OGFR CYBA NDUFA10 PAFAH1B1 ARL6IP1 VASP HLA-B PSMB8 GYG1 TCIRG1 PYCR2 DDX5 ASCL2 CD163 SURF1 HCST CD86 MDH2 TYMP PNN EIF3F BNIP3L GLIPR2 LRCH4 PRPF40A FUBP1 COMMD3 TSEN54 DAZAP2 HSPB1 OAZ1 TRAPPC3 GPR171 NDFIP1 YIF1A ESD IFNAR1 CAPN2 SLC25A6 CCAR1 RAB34 PLIN2 LACTB DYNC1I2 SCFD1 CNBP MAP2K3 LMAN2 ACTR6 PRMT1 REL GHITM SPI1 CTSL UBA2 LTV1 OTUB1 RBM8A EEF1E1 MDM4 CTSS DAD1 GZMK IQGAP1 VPS25 HMGB1 ATP5F1A KLF4 SNX1 PPP1CC LSM3 CD3D MIF ATM BAX LGALS8 NOP56 COPS4 NMI AHSA1 EEF1B2 CCT2 GBP5 SNRPD1 LDLRAP1 CIRBP NOP53 NDUFS2 LGALS3BP PSMC4 LITAF BLVRB ARF4 NUCLEOLIN SLC38A2 H3C1 PCID2 VSIG4 NME1 EWSR1 CNDP2 DCAF13 ZNF638 IST1 ITM2B FIS1 PIK3IP1 CSDE1 SERPING1 SARAF BORCS6 CST3 PDIA3 NHERF1 PSMD6 CCT3 TNFRSF14 TWF2 SOCS2 ARHGAP4 ZNF32 EIF3E OSTF1 TMEM50A FTL ATRAID SERF2 MRPL44 HNRNPK NAT10 CYFIP2 SNF8 MATK ACADM SKAP1 DNMT1 UBA1 HDAC1 ISOC2 GRK6 OCIAD1 ABHD17A PWP1 TLR1 CLDND1 POLR2B OCIAD2 PSME2 CEBPB SLAMF1 TUT4 PPP2R5C GRWD1 HENMT1 PLK1 CMTM6 YWHAQ UBC NDUFV1 NFATC3 PHC2 SDHD SUV39H2 HSP90AA1 TM2D1 ATRX KAT5 PSMA2 MT1E RRAGA FARS2 SPAG7 CDC25B LARP1 XCL2 KDELR1 ATG4B FCGR1A TLN1 BIRC3 ACAT1 NSD3 SUPT16H KTI12 C1D ZNF706 MAP3K7CL SVBP H1-2 H2AC6 PLEK VPS51 DCXR ERAP1 IL1R2 PPIG YARS1 PPA2 AMPH RABAC1 KGD4 DALRD3 TMED9 PLAAT4 EGLN1 IRF7 RSRC2 MTFP1 CHPT1 DNAJC5 AKIRIN2 MAP2K1 TTC1 EOMES PPP3CC CAPZA1 IFITM3 GK ATG101 ATP5MG GPI ATP5PO MED4 FBXL15 GDI2 ERGIC2 CSF3R ALDH7A1 IRF2 CHLSN BRD7 HAPLN3 ANAPC5 CIRSR PPP3CA HNRNPR MAML2 DUSP3 GNGT2 C6orf62 COPZ1 PPIL3 TIGIT PPP2R3C NRBP1 IFT25 ALOX5 IDH2 DHPS TMEM59 ZNF236 RCSD1 CCNB2 CUEDC2 NAGK CEBPD DUSP5 RFXANK KIF5B RTCA LBR TPM3 BCL6 FBLN5 AP1B1 EIF5A TXNDC9 TPT1 NSG1 DNAJB11 TSPO HERPUD1 COPS5 EPC1 GNAQ IK STK10 NDUFA11 NSL1 HLA-A HIGD1A LANCL1 TIMP1 ETFB PSMB3 NUDT5 IL16 CALM3 TMEM9B HDLBP EEF1A1 S1PR4 XRN2 ANKRD44 SMARCE1 DAXX CMC1 PRDX3 SDHA SNRPN ITM2A RAB37 TNFAIP3 RGS19 NUB1 SHOC2 MARK3 PFDN2 ABRACL EREG SNAPIN RBIS WDR26 TLE5 MT2A CAPNS1 XAF1 FMNL1 UCP2 CD27 PSMC6 TXNIP PSMD11 ARHGEF1 HBA2 BTN3A2 C1QBP RAB33A MYL6 MRPS12 CCDC69 HDDC2 PDE4DIP MAD2L1 PPP1R14B RAD21 KBTBD3 IFI16 RAN TOMM7 CSTB CDV3 RAB14 S100A6 HLA-DPA1 FLNA XPC SH3BP1 RBM5 GMPR2 TRADD OGA RCAN3 TMEM140 RNASE2 AKAP8L SEC61G CTNNBL1 UBL7 UBXN4 RTN4 KRT10 EGR3 RABGAP1L TBC1D10C MT1X NFKBIA POMP TRMT5 HMOX2 RBMX LEF1 NUTF2 SNRPD2 KPNA2 TMBIM6 CARS2 ANXA7 MSRB1 GRPEL1 AGTPBP1 TC2N UBAC2 HLA-DRB5 BLOC1S1 CD2BP2 SNTB1 HBB IMPDH2 ITSN2 LPXN ANXA6 PMF1 TESC LHFPL2 PILRA DCTN2 ZNF467 CALM2 GTF2I FUS FBL LRRK2 JAGN1 LTB4R EMC7 POLR1H ARPC5L NCF2 STMN1 TMSB10 EEIG1 PDCD10 SQOR TAF12 LCMT1 HMGN2 ETV7 CD96 ATP5F1C SAE1 RSL24D1 BSG CPNE2 ZNF350 SPOCK2 LRPAP1 MRPL14 ECSIT MRPL9 COA3 HSPA8 KLRC2 SUPT4H1 SAMHD1 AKTIP UXS1 CSGALNACT2 TNFSF10 KDM7A BLOC1S6 SCARB2 PAIP1 TMEM123 PSMD13 NICOL1 SNX6 AREG THOC2 MRFAP1 GABARAP FUT7 SURF4 PNRC1 LSM4 CDK1 ZNF277 TUBB ACAA2 CD247 EIF3I RNPS1 ZC3H13 ACTG1 ITPA DENND1C VAMP8 LDHB AIF1 ROCK1 FCRL6 HCLS1 SERP1 P4HA1 NDUFA8 OS9 LYZ SPCS2 PHB2 MLEC SDHB C1orf56 CHMP2A SLC25A4 TUBA1A CRYZL1 EIF1AX UCHL3 MYCBP2 ATP5F1B COX7A2L IL10RB PMPCB ZNF395 FPR1 EVI2B KLRC1 AIP PFDN6 ATF4 VOPP1 HSD17B4 ABT1 SF3B1 SPCS1 COX16 C14orf119 SERBP1 FAM107B SYNRG UQCRH TUBA1C HMGN1 HADHA HBP1 MRPL13 TALDO1 PAM16 MGAT2 CD8A RAB5C UBB TRIM69 RNF181 UBA52 ATXN10 APMAP YY1AP1 DOCK8 ANKZF1 CXCR3 HNRNPA2B1 ATIC WDR1 ALDOA CCPG1 ALG12 APOL4 SCML4 TPI1 STAB1 ENO1 EIF3H PDPK1 RAB5IF MRPL47 ENSA CIAO2A SOD2 TSSC4 OST4 HLA-E FYN STXBP2 PRKAG2 BZW1 PDCD4 KRT86 UBE2L3 ANP32A PDHA1 ECH1 CDC42SE1 ARHGDIB CCDC90B TSLIG3A SNRNP70 PRCC GBP1 GNG2 EXOSC1 CDC42 RAB11A CTR9 PLAAT3 ZNHIT1 TCP1 CNPPD1 TSC22D4 IRF3 ISG20 MCL1 VDAC3 SLC25A24 CYC1 DDX23 CTSC IKZF1 CFDP1 CYTIP TTC3 MRPS14 IL2RG H1-10 GTF2E2 SLC25A3 PGP NDUFAF3 KLRB1 GIMAP7 B4GALT3 RBX1 ZNF428 CYCS COLEC12 ANXA1 PPP1CB VDAC1 HNRNPC SSBP1 HELZ OXA1L RDH11 CAPZA2 GCC2 RRM2 CYBB GABARAPL2 RAB18 CD46 SAP30 YPEL3 CWC15 TTC19 TIMP2 FKBP2 RTN3 RIC1 PSMD14 IGF2R DPP7 YTHDF2 ZC3H15 TOX4 LSM1 PTRHD1 UQCRC2 MCTS1 CCNL1 PHF21A HNRNPF FAM32A UBN1 DNAJC15 C8orf82 GPR18 GPR65 FIP1L1 NCSTN PSTPIP1 NRDC EIF6 CISH TPST2 CCT7 ANKRD37 CD28 RAB10 CD81 TIFA IGBP1 ICAM2 SLC38A1 BTG1 PEBP1 BIN2 STAT4 NEMF CPSF7 POLR2L FAM13A S100A9 YWHAB ADM XAB2 MRPL48 ARHGDIA NDUFS3 AKR1B1 TANK DERL1 ITM2C ITGB1 CHMP4A ABI1 GPR108 APOBEC3H AMZ2 VAV1 SDHAF2 HLA-DMB CD69 VCF1 ANXA2R SRM RBL2 LBH TSC22D3 NDUFS7 LCK TADA3 TRAM1 STIP1 ZAP70 SNRPC PAIP2 MRPS30 PHF11 CLPP LYST MSL3 HAX1 FBXW5 CNPY3 SSB MRPS7 ETFA COX6C SLC25A38 LCP1 GIMAP4 GAS7 RNF166 RAB4A UBL3 MPP1 ATG2A TLR8 KLRD1 RAB7A SCP2 CACYBP CASP8 PPA1 GID8 ERCC1 RAB8A TMEM14C POLR2K DYNLL1 ELK3 TRAF7 LONP2 RSF1 FMN1 LTA4H EZR PSMB4 IMMT PIK3AP1 GLG1 SEPTIN6 FNBP1 ELOF1 BUD31 CASP4 PSMC2 EEF1D PFKL SAT2 CHCHD2 MRPL41 HADHB SLC15A4 ELL2 SERPINB1 PRDX6 APBB1IP MFGE8 PSMA1 USP16 NUCB2 PSMA5 DNAAF2 SORT1 ANXA4 NACA VAMP2 RESF1 ERGIC1 ISG15 DECR1 GSTK1 TACC3 ABTB1 EIF2S2 CSF2RA CRELD2 FNTA FBXO7 HNRNPDL S100A11 CCT5 PCED1B HNRNPA0 PFDN4 AKR1A1 ZNF524 HILPDA TNFRSF1A COPS6 RAB2A FGL2 RHOA RNF187 PTTG1IP PRKAR1A R3HDM4 KMT2E ATP6AP1 ACP1 CHCHD10 ITGAM TMA7 ATP5IF1 STARD3 PSMB7 HMGA1 PPIE GMPS PIN1 LDLRAD4 CTSB HSPA9 PTPN4 ZNHIT3 AP2S1 RTRAF NUDT21 SLC7A7 POLE4 G3BP2 ANXA2 SFT2D1 HMGB2 UBE2R2 SRP72 CETN3 PRDX2 DAP CYSTM1 TOE1 MEAF6 S100B ABHD3 PLAUR CZIB AATF PKM MAL HLA-C GNLY RHOBTB3 USP10 SAFB TKT DGKA ARPC3 GLRX3 PPM1B KLF6 FKBP1A YPEL5 ERP29 TMED2 TOX HLA-F ARID4A PSME1 FYB1 ADD3 UGP2 GGNBP2 SF3B2 MRPS15 YBX1 ATP6V0E2 RAP1B CHCHD7 NUDC ERH CFL1 ANKRD22 REX1BD MFF WAS ATP5F1E DNAJC7 HK2 OGFRL1 HNRNPH2 NDUFB3 DNAJA1 STUB1 PFKFB4 CCR7 SS18L2 CMTM7 NCKAP1L CCDC167 TXN FEN1 NCBP3 TFEC PTGER2 FLOT1 EPB41 CDC20 GTF3A PSMB9 HLA-DQB1 CTNNB1 EEF2 FAM50A MAF YIPF3 IL18BP SLC3A2 SOCS1 PPP1R2 TAOK3 GTF2H5 TMED7 ERP44 CAST RAB13 BTF3 DYNLT1 SEC23B CDC37 CBX3 RASSF5 PFDN5 SGF29 TBCD RIDA SMPD1 ZCCHC17 PHKG1 UBE2D3 INTS11 MAP3K2 ALDH2 HSPD1 STRAP ARL6IP5 TNFRSF18 PDHB CDKN1A TNFAIP8 CFLAR RBMX2 IFITM2 ABHD14B TNFRSF25 TMC6 JAKMIP1 CORO1C COMMD7 NOP10 TERF2IP PSMD7 SLC25A11 ADAM28 APEX1 WIPF1 GGA1 PTAFR ATP6V1D DBI VIM ICAM3 MXI1 SH2D1A TRAPPC4 MRPS18C HSD17B11 UPP1 LMO4 RAC1 MRPL3 TMC8 AKR7A2 TPR PLEKHF1 UBE2L6 H2AJ C11orf58 PDIA6 SCIMP CHTOP JMJD6 ZNF146 NDUFB10 CD4 PSMB5 SH3GLB1 TMSB4X CXCL16 TAP1 ATF6B VPS28 S100A10 NDUFA12 ZFAND6 SRP19 SLC25A37 RAPGEF2 TRA2B NSA2 SPSB3 NFU1 IFI6 RUVBL1 ERGIC3 OLA1 HOXB2 HLA-DRA ABI3 ANAPC13 IFI44L SMC6 PSMA7 SEPTIN1 GPR146 AQP9 FGD3 SASH3 H2AZ2 ABHD12 SDHC EIF4A1 GSTP1 NDUFC2 GAA IFNGR1 SIRPG TBCA POMC COPS9 EIF2A FBXO6 NPM1 RNF7 USE1 FGR GIMAP1 ACSL4 GFUS MYL12B SIRPB1 UBE2D2 NAA20 CREG1 EFHD2 SNX10 CCZ1 SAMSN1 IL10RA SRI TXNL1 JTB MRPS31 PDIA4 SUMO2 PSMB6 DBNL NCF1 REPIN1 RAB1A EIF1 PANX1 MANF MRPL54 APLP2 LSM2 PPM1G SF1 CLEC2B CDC5L SRSF3 TGFB1 IL32 BUB3 IL4I1 CASP1 EIPR1 VMA12 SERPINA1 FTSJ3 ARF1 PSAP RNF10 ARHGAP18 UFD1 DAP3 PCMT1 ACIN1 MITD1 CD3E ATP5F1D VPS29 GIMAP6 SUMO1 RNASET2 GIPC1 NADK VAPA TAF9 NUBP1 SLC39A4 CSK FCER1G LDHA CASP3 APOBEC3G PRDM1 CDKN2D COX5B GSTO1 TRAPPC1 JAML APRT PTPN6 MX2 FOSB GLUL TRIR ALG2 DDX55 IMP3 ZNF22 WARS1 CMKLR1 GLRX NELFCD TBCC CCNG1 SH2D2A CCDC85B NCOA4 CMTM3 PBXIP1 UBE2V2 RGS14 ASAH1 TMEM51 CAPN1 COA5 PPP1R18 PAXX SDF2 DDX27 NOB1 TAX1BP1 SELL MMADHC KIFC1 NDUFA1 PDCD6 MRPL36 ACAP1 CPA5 HEBP1 MAGOH DEF6 DDX24 BHLHE40 CCT4 BTBD1 ACAA1 LTB SKP1 CNIH1 MAGED2 MIEN1 RHOH OSBPL8 ECHS1 ADGRE5 BRD2 EIF3M ARPC1B NBEAL1 MARCHF1 ATP6V0B KRTCAP2 MCUB SRSF4 UQCRFS1 DPM1 NOSIP MRPS6 P2RY10 RHOU ITGB2 IFI30 HLX THOC6 CCNI DGCR6L ACAT2 SMC4 PSMB10 HTATSF1 PLP2 CHST11 PTTG1 MYL12A DDOST DNAJC4 SMARCB1 F13A1 C12orf75 NDUFS5 JUN HNRNPH1 TRAT1 CENPK LEPROTL1 HLA-DPB1 NDUFAB1 PARK7 FKBP8 CCR5 SEC11A ZCRB1 IQGAP2 GPX7 ITGA4 GLOD4 JAK2 ASF1B RAMAC MVP PRR13 ATP5PB TSR3 PNRC2 PSMA3 CTSH SAFB2 DNAJC8 QRSL1 AIFM1 UQCRB RNF214 FH SELENOF FOSL2 SUSD3 RALY ANKRD12 SAMD3 ATG3 LAMTOR1 NDUFS8 ATP6V0E1 RNASE6 ALKBH7 ATP6V0D1 LOC102724594 LAT PPP6C NUP58 CRBN CD3G B4GALT1 NDUFB8 NOL7 CTNNA1 DPYD BAZ1A CMAS ACTB PPP4C MGST3 VDAC2 PPP1R12A EIF4B ARLN EXOSC9 ZNF683 MFSD1 SSNA1 HSD17B7 PTMS TRPV2 PEX16 DERL2 EIF4E2 FDPS COX6A1 ELF1 UBE2J2 CYRIB PSMA4 H3-3A ZYX REXO2 MAP1LC3B GNAS TRAF3IP3 PRPF38B FCGR3A GZMB KLHDC2 VRK1 ZFR GRN GNS ALOX15B ASGR2 PHB1 ATP1A1 TCF7 NSFL1C NDUFA5 DYSF AP2M1 NDUFB11 LYSMD2 CCM2 THEMIS2 METTL23 NKG7 ADA CAP1 COX7B BRI3 H2AZ1 COPE SIGLEC10 CTSA CALM1 CTSZ SLTM GLIPR1 UQCRC1 CDC50A UBE2A KTN1 DDRGK1 CANX GBP4 PSENEN GZMA GAPDH SULF2 STK17A DOK2 CYTH1 IRAK3 AGFG1 EVI2A RAD23A ERG28 C16orf54 IGFLR1 PGLS SLC25A5 AURKAIP1 GTF2A2 PPDPF GZMM BASP1 ARFGAP2 WDR46 MRPL28 APBA3 ST8SIA4 LYL1 HSP90AB1 ATP6V1B2 PTPN1 SRP54 PABPC1 THOC7 PDCL3 FAM177A1 LY6E LPCAT2 PLRG1 DCTN3 JUND NUCB1 CYBC1 CCNH EIF3L LST1 WASHC3 STAT2 SAT1 CYLD SNW1 MTERF4 SRSF8 VSIR PRKCH CCL3 SLC9D1 PPP2R1A KDM5A TRABD TMEM256 RBCK1 PSMF1 SNX2 MPG PCBP2 BRK1 CD7 PRRC2C NAA10 MRPL10 HNRNPA3 PDK2 RAD51C CTSD GLE1 ERO1A LYN BST2 VEGFA SYF2 MGAT1 GET3 ZNF385A EHD1 ARHGAP15 CCT8 LGALS3 SNRPB ST13 CLIC1 RTF2 OLFM2 CHST12 CLNS1A CLIC3 PRDX5 TERF1 CALHM6 ATP5PF CD74 DCTN6 POLR3GL DUSP1 METTL9 TMCO1 S100A4 PTGES3 ATP6V1G1 NBPF19 ATP5MK PYCARD RGS2 COMMD1 SEC13 HLA-DRB1 HNRNPD CHMP5 COMMD6 ZNF90 CTLA4 FLT1 ANPEP SYNE2 NONO UBASH3A SMCHD1 LAP3 ARHGAP25 CCDC12 CLEC4E IDH3B AKAP9 NDUFB4 CNIH4 YBX3 HMGB3 LCP2 TMBIM4 KARS1 ETHE1 TNFSF12 TRAPPC6A EIF4A3 HMOX1 LYAR IRAG2 GALNT2 ATP1B3 APOO HOPX MRPL22 BUD23 PIH1D1 EMB FRG1 NECAP2 ILKAP HSPA6 PSMD4 PEPD NIFK CYTH4 RHOF U2SURP PFN1 RBM42 PRKAG1 FCMR PCNP MRPL16 RORA C3AR1 ARPC5 THYN1 DEK CD79A UBE2S TSG101 CARD16 UBL5 EEF1G PHF20L1 GNB1 EMC3 MED15 POLR2G ZNG1B CAMK4 RGS18 RSL1D1 SUB1 SNRNP40 ZRANB2 DUSP11 EGLN3 ATP5MJ TSN DR1 TAGAP SF3B6 MED10 METAP2 ACOT9 SORL1 NCOR1 RAP1A WDR45B TEX264 SAR1B SUGP1 SSR2 SRRM2 PASK PLEC SEPTIN7 CAPZB STX8 ANTKMT PYURF LY86 TMEM87B TAF10 TUFM SBDS COX5A FCGR2B OSM DHRS7 GZMH IL27RA TMEM183A WDR83OS HIGD2A EPSTI1 BCL7C ARID4B RNF149 UBE2N C9orf78 FAM162A SF3B5 FCGRT CPVL GBP2 MACROH2A2 QSOX1 ARID5A GIT2 MACROH2A1 CAPG SRSF11 PTK2B TMEM243 ABRAXAS2 NAMPT LILRB3 PDE7A APH1A PHF14 PSMC1 PPIA MESD PSMD2 EAPP EIF4G2 SELENOH TNFRSF4 PSMG2 H3-3B IFIT2 HINT1 RBM3 PPP1R7 NDUFV2 RHOG ATP5PD CHMP3 GOLGA7 GCA ARPC2 PSTPIP2 RAB20 SCPEP1 CCNB1 COPB2 MALT1 EIF4E MTHFS SIAH2 PIM1 GPSM3 CRYBG1 GM2A UBE2I PKN1 LIMD2 RNF130 PSMC3 ELMO1 PARVG HNRNPA1 TMEM219 ANXA11 ATP5MF PLEKHO1 PUF60 GTF3C3 SYTL1 EMP3 EIF3J TYROBP SET DDX21 ANKRD11 MYO1F XRCC6 CIB1 SMIM7 XRCC5 POLR1D SUGT1 GNB2 MAP4K1 NCK1 ZNF24 HARS1 IFITM1 CD63 SRP14 CD164 LGALS2 CCND3 STMP1 XRN1 DNPH1 GPBP1 MRPS34 MARCKSL1 BRMS1 TGFBI ARRDC1 ZNF408 GALM PSME3IP1 USP47 ADI1 GORASP2 EIF3G LYRM7 TUSC2 TMED10 FOS TAGLN2 SRSF9 UNC13D MT1F NENF LGALS1 HLA-DMA RHOT2 EIF3D UBALD2 CD37 POLD4 PYHIN1 CCL19 IDI1 PIN4 ID2 CAT MICU2 HPRT1 TRAPPC5 NAA50 ILF2 ATP5MC3 PRELID1 TOR1A EIF2S1 ELOVL5 ERLIN1 IP6K2 CUTA PGAM1 CIAO2B SIL1 CD48 TNIP2 MAD1L1 FGFR1OP2 EIF5 SLC75A1 RSU1 MAFB TUBA1B TRMU HSD17B10 IPCEF1 NCOR2 TMEM63A HPCAL1 SELENOT ARHGAP45 NDUFA13 PSMB1 PGK1 ASF1A MARCO TLR2 BIN1 PDXK CHMP7 PPIB SNRPB2 NASP RNF167 SYNGR2 TGIF1 SNRPD3 PFKP CD44 ANAPC16 IL7R HP1BP3 SDC3 SLF1 SH3KBP1 SELENOK LRRC25 MEF2A PPHLN1 CCNDBP1 FGD2 CD59 COPS3 CSTA TCP11L1 IL1RN CD2 MSN EDF1 CUL1 OXNAD1 SART1 JAK1 PRKCSH IRF8 UBXN1 EHBP1L1 SCAND1 MPC2 HNRNPH3 DYNLRB1 SDF4 PPP1CA NT5DC1 HSP90B1 PSMC5 STING1 CXCR6 CST7 ESYT2 LAPTM4B FKBP11 DPY30 PDE4B P4HB RBBP7 SP100 HEBP2 GOT1 PSMD8 COPB1 IFI27 C12orf57 STAT1 AQP3 NSMCE1 CTSW ANP32B DENND5A REEP5 DNAJA2 FTH1 SRSF7 STX10 PA2G4 FXYD5 SECTM1 PLGRKT TECR GRAP2 SOD1 HACL1 SRPK2 SEPTIN9 EIF4G1 OASL HEXB SCAP SRP9 PDZD11 SAP18 B2M IFI27L2 DDIT4 IRAK1 GMFG BLMH NAP1L1 GSDMD FN1 UQCR11 PDLIM2 ZMYM2 HIKESHI GCHFR ATP6AP2 SQSTM1 CDKN1B IER2 MORF4L1 IARS2 MYC FAH CD58 MYL6B MRPS25 DUT NMT1 VBP1 ACO2 ASB2 TMEM204 NDUFA2 ADRM1 LSM6 KRAS BTG2 NAPRT ARHGAP9 TMEM176A PRNP VCP KLHDC4 PILRB EIF4H SLC37A1 MXD4 OFD1 EID1 FCGR2A ITGAE CFAP298 FLT3LG RXRA PGD RNF34 ZC3H4 RBM22 ATF5 TCN2 DNAL4 NME2 MDH1 NOAZFP ASH1L SNU13 CALCOCO2 TMEM160 CSNK2B SMC3 FPR2 SAMM50 TMX2 SIGLEC1 RNASEK EGR1 ARL8A PHF5A BCAP29 CORO1B SH3BGRL TSLIG1 ACTR10 STAT3 ECI2 SYK SMARCD3 AOAH MOB4 ITGB7 FES CCSER2 CLEC2D PIK3CB STAG2 FERMT3 CD53 CD302 ACTR3 RGS10 PSMB2 MCRIP1 GAR1 TYMS CORO1A ZMAT2 RSRP1 ABHD14A MCRIP2 TOMM22 SEM1 RACK1 NDUFB5 S100A8 LAMP1 UBD TRMT112 ZG16B SLC2A3 CCT6A CD40LG DRAP1 PRPF38A DLD OSTC FBP1 UFC1 HNRNPM RNASEH2B MYOF VCAN CNN2 MED28 RNASE1 PPP2CA KCNMA1 TCEA1 FLOT2 GPATCH8 PHYKPL ILK GYPC ANXA5 AP1S2 LAMTOR4 PHAX ATP8A1 ENOPH1 TAF7 SIT1 SNRPA RGL4 HSPA5 JPT1 COX7A2 NAE1 RANBP1 BCL2A1 LRP10 GRB2 RGS1 EVL CRIP1 ACP5 RNF145 LSM14A ZNRD2 SLC16A6 RAC2 UCK1 C18orf32 ARL14EP RAB11B SNAP23 CARHSP1 FKBP4 PCNA TINF2 FOXN3 GIMAP2 BIRC2 RALA DNAJB6 CXCR4 DDT NCF4 IDO1 SCAMP2 DNM2 CKAP2 SP110 BCAS2 RTCB ADH5 RFT1 SF3A2 TEX261 CIMAP1B IFI35 LY9 DNAJC1 PTPN22 ARL2BP SH3BGRL3 CD52 MYO1G EIF4EBP1 MAP2K2 M6PR NDUFB9 FDFT1 ATP6V1F GTF3C6 TUBB4B NDUFA9 GTF2B ETAA1 MPST LIMS1 LSP1 HM13 TXNDC17 PHF23 CLTB NPC2 TPP1 FBXO3 SLC11A1 ARF5 MLF2 JUNB RAB9A SUPT20H ADAM19 PARP1 CDC123 METAP1 RBM39 DCK BCAP31 HSBP1 NDUFB6 LUC7L3 TCF25 IFNAR2 LAPTM5 OPTN SEPHS2 B3GNT2 TCEAL8 MCM3 CD8B ZNF83 DDX46 CD300E INAFM1 CCDC28A LAMTOR5 MPLKIP PECAM1 ETV6 SOCS3 PTPRC FAU IL12RB1 LAPTM4A ORMDL2 SLC16A3 MKRN1 TMEM165 RER1 EIF4A2 ZFP36 ARHGAP30 DUSP4 SUCLG1 AKAP13 BBLN CD38 XBP1 LARP7 DENND2D COTL1 SNX3 MYG1 TMEM14B NAP1L4 PRDX1 MBP SDCBP SMC1A CD300A A1BG TNFRSF1B IDH3G NDRG1 CD84 PNISR CHI3L2 GPR174 SRSF5 RNH1 GPR183 APOL1 BRWD3 CPNE7 SNX17 NCR3 CLTA FIBP FKBP3 COMMD8 CCL5 TBCB

Column: elife-67396-supp1.xlsx-1g-Supplementary_File_1g_GWAS_risk_genes_per_meta_cluster_in_Figure_3G
Genes (181): TBC1D5 IL1R2 IKZF1 HIF3A TLR4 AHR CPEB4 TMEM258 PKIG IRGM NFATC1 ITGAL JAK2 PTPN2 POT1 ATG5 TNFAIP3 RORC LSM14A ATXN2 RPS6KA4 BACH2 CDC37 IL15RA CLEC16A KRTCAP2 STK11 GNA12 KEAP1 UBE2L3 LRRK2 DAP CARD9 FCGR2A INAVA PPP5C SH2B3 TNIP1 IL6R SNN GPSM1 JAZF1 CSF2RB PTPRK THADA KIFAP3 NPEPPS RPS6KB1 CREM ASAP2 PRDM1 SBNO2 IFIH1 COMMD7 MST1 EOMES RAVER1 PLAU RIC8B FUT2 SETD1A ANKRD55 POFUT1 CD40 RMI2 KSR1 NFKB1 ZNF831 IL27 SP140 DLD UBASH3A HIPK1 FNDC3A B3GALT6 C17orf67 CMC1 NR5A2 UBAC2 MYOM2 BANK1 NKD1 OSMR HLA-DRB5 GATD3 ASCL2 ZBTB40 CD28 HHEX LITAF RASGRP1 NDFIP1 ERAP2 IL18R1 SMAD3 TMCO4 TYK2 NPAS3 CORO1A IL10 CTLA4 ADCY3 LTBR CDKAL1 ADAM28 CLCN7 OTUD3 LPXN SNAPC4 IFNGR2 NOD2 CXCR2 CCL2 RDX PTPN22 CD244 EYS DNMT3A PARK7 CD226 FAM177A1 IL23R FOS SIRAL2 TMEM87B PRKCB IRF5 DENND1B PSMA6 USP8 IL1R1 MEFV SLC39A11 HLA-DQA2 PTTG1IP EMSY TNFRSF1A FIBP UQCR10 IFNLR1 ERAP1 THEMIS TBKBP1 CD6 NOTCH1 MICA TNFSF15 KPNB1 SMURF1 MAPK3 HLA-B STAT3 PCSK5 IL12RB2 ACTA2 TSPAN14 C1QTNF12 PPP2R3C ERN1 ANTXR2 ANO6 ATG16L1 HDAC7 PUS10 IL2RA TNFRSF14 CHSY1 CEP43 PRKCQ TTC33 ETS1 HHAT FAS IL7R SLC9A8 GPR35 KIF21B ZMIZ1 CXCR1 DNMT3B SKAP2

Column: elife-67396-supp1.xlsx-1h-Supplementary_File_1h_AqH_Cytokine_level_in_Figure_4; elife-67396-supp1.xlsx-1i-Supplementary_File_1i_Serum_cytokine_level_in_Figure_4-figure_supplement_2
Genes (14): IL2 IL18 IL31 IL17A IL27 IL6 IL10 IL15 IL5 IL9 IL4 IL22 IL13 IL7
